Source: Rummagene, which extracts columns of genes from supplementary tables. Genes are given as human symbols even where the study used another organism, and not in the table's order.

Genes (8): DPP4, GAPDH, FBLN2, WNT16, RUNX2, HIGD1A, DCLK1, IGFBP5
Column: SCI2019-8503148.nxml--Gene
Caption: base fold change > 2 and raw p value < 0.05 are listed in **Table 2**  Transcripts up- or downregulated in OP clones compared to ND clones (fc2 and0 raw.p)WNT16DPP4DCLK1IGFBP5FBLN2HIGD1ARASSF2SH3BP5LSEPT5

Genes (9): SH3BP5L, DPP4, HIGD1A, SEPTIN5, DCLK1, WNT16, RASSF2, FBLN2, IGFBP5
Column: SCI2019-8503148.nxml--Gene_Symbol

Paper: PMC6754949
